Source: Rummagene, which extracts columns of genes from supplementary tables. Genes are given as human symbols even where the study used another organism, and not in the table's order.

Genes (84): ANTXR2, AQP3, BMAL2, BMP2, CALU, CAMK2D, CDCP1, CLCF1, CXCL1, CXCL2, CXCL8, DUSP1, DUSP4, DUSP5, EFNB2, EHD1, ELL2, EPHA2, EREG, FAM107B, FAM241A, FLNB, FOS, FOXC1, FOXQ1, G0S2, GDF15, HAS3, HBEGF, HK2, IER3, INPP1, ITGA2, ITPR3, ITPRID2, JAG1, JUNB, KCNK1, KCNN4, KLF6, LDLR, LHFPL2, LIF, MAST4, MBNL1, MCL1, MYD88, NDRG1, NFKBIZ, PALLD, PDLIM5, PHLDA2, PHLDB2, PLAUR, PPP1R15A, PPP3CA, PRSS3, RAPH1, RESF1, S100A6, SDC1, SDC4, SEMA4B, SERPINB1, SERPINB5, SFN, SLC16A3, SLC20A1, SLC2A3, SMTN, SMURF2, SPRY4, STAMBPL1, STEAP1, TCF7L2, TFPI2, TMEM45B, TNFRSF10A, TNFRSF10B, TNFRSF12A, TOB1, UAP1, ULBP2, ZFP36
Column: 41467_2022_33290_MOESM3_ESM.xlsx-2_-_RAS84_genes-RAS84_signature_gene_annotations_with_mappings_to_feature_ids_for_the_different_expression_datasets_used; 41467_2022_33290_MOESM3_ESM.xlsx-2_-_RAS84_genes-Unnamed_2; 41467_2022_33290_MOESM3_ESM.xlsx-2_-_RAS84_genes-Unnamed_4; 41467_2022_33290_MOESM3_ESM.xlsx-2_-_RAS84_genes-Unnamed_5; 41467_2022_33290_MOESM3_ESM.xlsx-7_-_RAS84_heterogeneity-RAS84_genes_characterised_by_intra_and_inter-tumour_expression_heterogeneity
Caption: identifying RAS-target genes established in different models from published data as well as our HCT**1**  Supplementary Data

Genes (83): ANTXR2, AQP3, BMAL2, BMP2, CALU, CAMK2D, CDCP1, CLCF1, CXCL1, CXCL2, CXCL8, DUSP1, DUSP4, DUSP5, EFNB2, EHD1, ELL2, EPHA2, EREG, FAM107B, FAM241A, FLNB, FOS, FOXC1, FOXQ1, G0S2, GDF15, HAS3, HBEGF, HK2, INPP1, ITGA2, ITPR3, ITPRID2, JAG1, JUNB, KCNK1, KCNN4, KLF6, LDLR, LHFPL2, LIF, MAST4, MBNL1, MCL1, MYD88, NDRG1, NFKBIZ, PALLD, PDLIM5, PHLDA2, PHLDB2, PLAUR, PPP1R15A, PPP3CA, PRSS3, RAPH1, RESF1, S100A6, SDC1, SDC4, SEMA4B, SERPINB1, SERPINB5, SFN, SLC16A3, SLC20A1, SLC2A3, SMTN, SMURF2, SPRY4, STAMBPL1, STEAP1, TCF7L2, TFPI2, TMEM45B, TNFRSF10A, TNFRSF10B, TNFRSF12A, TOB1, UAP1, ULBP2, ZFP36
Column: 41467_2022_33290_MOESM3_ESM.xlsx-2_-_RAS84_genes-Unnamed_3
Caption: identifying RAS-target genes established in different models from published data as well as our HCT**1**  Supplementary Data

Genes (5): C2, C3, C4A, RAG1, RAG2
Column: 41467_2022_33290_MOESM3_ESM.xlsx-8_-_coxph_RSG_results-Unnamed_1
Caption: identifying RAS-target genes established in different models from published data as well as our HCT**1**  Supplementary Data

Genes (81): ANTXR2, AQP3, BMAL2, BMP2, CALU, CAMK2D, CDCP1, CLCF1, CXCL1, CXCL2, CXCL8, DUSP1, DUSP4, DUSP5, EFNB2, EHD1, ELL2, EPHA2, EREG, FAM107B, FAM241A, FLNB, FOS, FOXC1, FOXQ1, G0S2, GDF15, HAS3, HBEGF, HK2, IER3, INPP1, ITGA2, ITPR3, ITPRID2, JAG1, JUNB, KCNK1, KCNN4, KLF6, LDLR, LHFPL2, LIF, MAST4, MBNL1, MCL1, MYD88, NFKBIZ, PALLD, PDLIM5, PHLDA2, PHLDB2, PLAUR, PPP1R15A, PPP3CA, PRSS3, RAPH1, RESF1, S100A6, SDC1, SDC4, SEMA4B, SERPINB1, SERPINB5, SFN, SLC16A3, SLC20A1, SLC2A3, SMURF2, SPRY4, STAMBPL1, STEAP1, TCF7L2, TFPI2, TMEM45B, TNFRSF10A, TNFRSF10B, TNFRSF12A, TOB1, ULBP2, ZFP36
Column: 41467_2022_33290_MOESM3_ESM.xlsx-9_-_RAS84_ranked_genes-RAS84_genes_ranked_by_importance_in_classifying_TCGA_LUAD_patients_into_RAGs
Caption: identifying RAS-target genes established in different models from published data as well as our HCT**1**  Supplementary Data

Paper: PMC9512813
